Paper: PMC8059806 (part 40 of 52)
Gene lists read by software from the paper's tables and supplementary files (Rummagene). Names were converted to human gene symbols, whatever the organism studied; row order is not kept.

Column: pone.0249406.s001.xlsx-2448-5p-Unnamed_2
Genes (1639): A2M, ABAT, ABCB8, ABCC10, ABCC3, ABCC5, ABCD1, ABCD4, ABCF2, ABCG8, ABHD14B, ABHD17C, ABHD6, ABI3, ABLIM3, ABR, ABRACL, ACBD3, ACBD4, ACBD7, ACD, ACO1, ACOT11, ACP3, ACRV1, ACTB, ACVR2A, ACY1, ADAM19, ADAM23, ADAMTSL4, ADAP2, ADAT2, ADCY7, ADCYAP1R1, ADGB, ADGRD1, ADGRL3, ADGRL4, ADH6, ADHFE1, ADIPOQ, ADRA1A, AFF4, AGER, AGK, AGMO, AGPAT1, AGPAT5, AHCYL2, AK2, AK4, AKAP10, AKAP6, AKIRIN1, ALAS1, ALDH2, ALDH3A2, ALDH5A1, ALDH9A1, ALKBH1, ALOX12, ALX1, AMBP, AMIGO1, AMT, ANAPC5, ANGEL1, ANGPTL1, ANGPTL2, ANGPTL7, ANK3, ANKIB1, ANKMY2, ANKRD13C, ANKRD2, ANKRD22, ANKRD26, ANKRD49, ANO10, ANO4, ANTXR2, ANXA3, ANXA4, AP1M2, AP2M1, AP3M1, APBA2, APOL3, APP, AQP1, AQP4, ARF1, ARFGAP3, ARFIP2, ARFRP1, ARHGAP1, ARHGAP22, ARHGAP35, ARHGAP42, ARHGEF11, ARHGEF16, ARHGEF19, ARHGEF3, ARHGEF40, ARL1, ARL6, ARMC10, ARPC3, ARPP21, ARRB1, ARRDC2, ASB12, ASB16, ASCC1, ASPA, ASS1, ATAD2B, ATAT1, ATE1, ATF6, ATG12, ATG13, ATL1, ATP13A2, ATP1A2, ATP1B4, ATP2A3, ATP2B4, ATP6AP1, ATP6AP2, ATP6V0A1, ATP6V0C, ATP6V0D2, ATP6V1B1, ATP6V1D, ATXN7L3, ATXN7L3B, AURKA, AURKB, B3GALT2, B3GALT4, B3GNT3, B3GNT5, BAALC, BABAM2, BATF3, BAZ2A, BBS9, BCAN, BCAR3, BCKDK, BCL7B, BCOR, BEST1, BET1, BET1L, BGN, BHLHE40, BLVRB, BORCS8, BRF2, BTBD16, BTG1, BTK, BTN3A3, BUB3, BZW1, BZW2, C1QTNF1, C1QTNF3, C1QTNF6, C2, C20orf173, C6, C8G, C9, CA13, CA5B, CA8, CABYR, CACNB3, CAD, CADM2, CALCR, CALCRL, CAMK1, CAMK1G, CAMKV, CAP2, CAPN11, CAPNS1, CAPS, CARNS1, CARS1, CASP6, CAV1, CAVIN2, CAVIN3, CBFA2T2, CBLN4, CBX5, CBY1, CCDC117, CCDC120, CCDC127, CCDC146, CCDC152, CCDC17, CCDC180, CCDC28A, CCDC43, CCDC71, CCDC8, CCDC85A, CCDC85C, CCDC91, CCDC97, CCKBR, CCL16, CCL21, CCL22, CCNG1, CCNG2, CCNT2, CCR5, CD1A, CD1E, CD36, CD69, CD79A, CD82, CD83, CD86, CD8A, CD8B, CD99L2, CDC123, CDC25B, CDC42BPA, CDC42BPG, CDC42EP1, CDC42EP2, CDC5L, CDCA8, CDH11, CDK20, CDK9, CDKAL1, CDNF, CELA3B, CENPC, CENPE, CENPH, CEP120, CEP250, CEP72, CEP97, CFAP58, CFAP91, CHD2, CHDH, CHEK2, CHMP1A, CHMP3, CHMP5, CHMP6, CHMP7, CHRNA1, CHST10, CHST12, CHST4, CHUK, CIAO1, CIAO3, CIDEA, CILK1, CILP2, CIPC, CISH, CKAP2L, CLDN12, CLDN19, CLDN5, CLEC1A, CLIC1, CLIP1, CLNS1A, CLPP, CLTB, CMC1, CNDP1, CNEP1R1, CNFN, CNGA3, CNIH1, CNIH3, CNOT6, CNOT7, CNOT9, CNPY4, CNR2, COA7, COASY, COG4, COG6, COL17A1, COL1A2, COL8A1, COLGALT1, COPS4, COPZ1, CORO2A, CORO7, COTL1, COX10, COX8A, CPLX3, CPNE2, CPNE3, CPSF4, CPT1B, CPTP, CRCP, CREBL2, CREBRF, CRHR2, CRIP1, CRISP3, CRMP1, CRYBA1, CSF1R, CSN1S1, CSNK1D, CSPG4, CTH, CTSB, CTSK, CUL7, CUX2, CX3CR1, CXCL12, CXCR4, CYB5B, CYB5R3, CYP11A1, CYP19A1, CYP2B6, CYP2S1, CYP2U1, CYP39A1, CYP4A11, CYP4V2, CYTH4, CYTIP, DAGLB, DAP, DAPK3, DAW1, DAZL, DBN1, DBX1, DCLK1, DCPS, DCTD, DDA1, DDAH1, DDI1, DDIT4L, DDN, DDO, DDX11, DECR2, DENND1A, DENND2B, DENND2C, DENND2D, DGKD, DGKE, DGKI, DHCR24, DHFR, DHX36, DHX58, DIABLO, DIAPH3, DIP2B, DKC1, DLG1, DLG3, DLL4, DLX4, DNAH12, DNAJA2, DNAJB1, DNAJB6, DNAJC11, DNAJC13, DNAJC16, DNAJC18, DNAJC27, DNAJC5B, DNAJC6, DNALI1, DNASE1L2, DNASE2B, DNMBP, DOCK9, DOK4, DPH5, DPM2, DPP9, DPT, DPYSL2, DPYSL3, DPYSL5, DR1, DRC1, DRD2, DRG2, DSE, DSG1, DSG2, DSTYK, DTNA, DUS1L, DUSP18, DUSP6, DZIP1, E2F5, EAPP, ECE2, ECHS1, EDEM2, EDN1, EDNRB, EEF1AKMT3, EEF2, EEIG1, EFCC1, EFHD1, EFHD2, EFNA2, EFTUD2, EGFR, EIF2AK1, EIF2B1, EIF3B, EIF5, ELAVL1, ELF5, ELK1, ELL3, ELMO1, ELMO2, ELOA, ELOVL5, EMCN, EMID1, EML5, EMP2, ENC1, ENDOV, ENKUR, ENOX1, ENPP4, ENSA, ENTPD1, ENTR1, EPCAM, EPHB1, ERCC6L2, ERLIN1, ERLIN2, ERRFI1, ESF1, ESM1, ESRP2, ESRRB, ESS2, ETS1, EVI5L, EVL, EXOSC3, EXTL2, F11, F3, F9, FA2H, FAABTP, FADS3, FAM117B, FAM124B, FAM13A, FAM13C, FAM162B, FAM167A, FAM168B, FAM177A1, FAM193B, FAM234A, FAS, FASLG, FBF1, FBLIM1, FBRS, FBXL14, FBXO10, FBXO36, FBXO47, FBXO6, FBXO7, FCGRT, FCHO2, FGB, FGD3, FGD4, FGD5, FGF12, FGF2, FHL2, FHOD3, FIBIN, FIZ1, FKBP4, FKBP5, FLNB, FMOD, FNBP1, FOLH1, FOXP2, FRMD4B, FRMD8, FRYL, FSHB, FSTL1, FSTL3, FSTL5, FTSJ1, FUBP3, FUT1, FZD1, G2E3, G6PC3, GAB3, GABBR1, GABRB3, GABRP, GADD45B, GALNT11, GALNT2, GALNT6, GANAB, GART, GAS7, GATA4, GATAD2A, GATB, GATD1, GCDH, GCGR, GCK, GDAP1L1, GDPD5, GFER, GFI1, GFOD2, GGCX, GGT7, GHRHR, GIMAP7, GINS1, GJB3, GLB1, GLCE, GLI1, GLO1, GLRX5, GLT8D2, GLTP, GMDS, GMEB1, GMPPA, GMPR, GNA15, GNAI1, GNAI2, GNAL, GNAO1, GNG2, GNG7, GNMT, GNPAT, GNPDA1, GNPTG, GNS, GOLGB1, GOLM2, GOLPH3, GOLT1B, GOSR2, GOT2, GPAM, GPANK1, GPBAR1, GPBP1, GPI, GPM6B, GPN1, GPR52, GPRC5A, GPRC5D, GPX8, GRAP, GRAP2, GRIA2, GSDMA, GSDMD, GSPT1, GSTA4, GSTK1, GTF2I, GTF3C2, GUCY1B1, GUCY2D, GYS1, GZF1, GZMA, H1-0, H1-4, H2AC25, H2BC21, HAAO, HABP2, HABP4, HACE1, HAL, HAO1, HARBI1, HASPIN, HCK, HECTD3, HECW1, HELLS, HEXIM2, HIF1AN, HIF3A, HINFP, HIPK1, HLA-DMB, HLCS, HMCN1, HMGCL, HMGCR, HMGXB4, HNF1A, HNF1B, HNRNPU, HOMER1, HOXA9, HP1BP3, HPCAL4, HPN, HPS1, HSD17B13, HSD17B7, HSPA8, HTR5A, IARS1, ID2, IFIT5, IFT22, IFT38, IGF2, IGFBP3, IGFBPL1, IK, IKBKG, IKZF2, IKZF5, IL10RB, IL12RB1, IL1RN, IL21R, IL27RA, IL2RA, IL37, ILDR1, ILDR2, INA, ING4, INPP1, INTS3, INTS4, INTS9, IP6K2, IQCB1, IRAG1, IRAK1, IRX2, IRX5, IRX6, ISL2, IST1, ITCH, ITGA5, ITGB1, ITPRIP, IVD, IZUMO3, JAM2, JAM3, JCAD, JPT1, KANK4, KBTBD12, KCNAB1, KCNE4, KCNJ10, KCNJ2, KCNK2, KCNMB4, KCTD10, KCTD18, KCTD2, KCTD20, KCTD5, KCTD7, KDM4A, KEAP1, KHDC4, KHDRBS2, KHNYN, KIAA1143, KIF2C, KIF3C, KLC2, KLF1, KLHDC8B, KLHL18, KLHL20, KLHL21, KLHL27, KLHL33, KMT2A, KPNA1, KPNA7, KPNB1, KRT23, KRT26, KRT80, KRTCAP3, LAD1, LAMA5, LAPTM5, LARGE1, LARP1, LARS2, LASP1, LAT, LATS1, LCORL, LEF1, LENG8, LEP, LHFPL2, LIMCH1, LIN7C, LIX1L, LMO2, LNP1, LNX1, LOXL4, LPAR1, LRATD1, LRATD2, LRFN5, LRG1, LRP11, LRPAP1, LRRC10, LRRC57, LRRC71, LTBP2, LTN1, LY6G5B, LYG2, LYPD1, LYPLA1, LYST, LZTS3, MACO1, MADD, MAEL, MAGI3, MALL, MAMSTR, MANBA, MAOB, MAP1A, MAP1LC3B, MAP3K1, MAP3K15, MAP3K4, MAP4K2, MAPK14, MAPK8IP3, MAPKAPK3, MARCO, MARK1, MARVELD1, MASP1, MAT1A, MAT2A, MATR3, MC4R, MCC, MCHR1, MCL1, MDFIC, MDH2, ME2, MEA1, MED11, MED20, MED26, MEF2D, MEIS1, MEIS2, MEN1, MEOX1, MEOX2, METTL21A, MFNG, MFSD1, MGAT1, MGRN1, MIA3, MICU1, MIEN1, MIER2, MIGA2, MINDY3, MIS12, MLLT3, MMADHC, MMP1, MMP11, MMP2, MOB3C, MOB4, MON1B, MPHOSPH8, MPV17L, MRAS, MRO, MRPL34, MRPL51, MRPL55, MRPS21, MRPS33, MS4A13, MSN, MSR1, MSTN, MSX1, MTERF4, MTHFR, MTIF3, MTMR2, MTMR3, MXD1, MYADM, MYADML2, MYD88, MYLIP, MYNN, MYO1D, MYOF, NAA15, NAB1, NADK, NAIF1, NAPEPLD, NAPG, NARS1, NAT14, NAT9, NCALD, NCBP1, NCEH1, NCF2, NCOA5, NCS1, NDE1, NDST1, NDUFAF1, NDUFS1, NDUFS6, NEDD9, NEU1, NFASC, NFKB1, NGFR, NHERF2, NHLRC2, NHLRC3, NICN1, NIPSNAP1, NIT2, NKAPL, NKX2-3, NLGN3, NLK, NMD3, NMT2, NOBOX, NOL4, NOL6, NONO, NPEPPS, NPNT, NPR1, NPY1R, NR1H4, NR6A1, NRAS, NRBP2, NRIP3, NRN1, NRSN1, NRSN2, NSD3, NSDHL, NT5C2, NTN4, NUCB1, NUDCD1, NUDT16L1, NUDT7, NUDT9, NUP188, NXNL2, NXT2, OAS2, OCA2, OGT, OLFML1, OMA1, ORC5, ORMDL1, ORMDL2, ORMDL3, OS9, OTULIN, OXLD1, OXSR1, P2RX4, P2RY14, PAAF1, PACSIN1, PACSIN2, PAIP2, PALM2AKAP2, PALS1, PANK2, PAQR8, PATZ1, PBX3, PCBP1, PCDHA13, PCDHGC3, PCMT1, PCMTD1, PCNT, PCNX3, PCOLCE, PCP4L1, PCSK7, PCTP, PDCD1, PDE1A, PDE4DIP, PDE6G, PDE8A, PDGFRL, PDHA1, PDK3, PDLIM2, PDLIM3, PDXP, PDZD11, PEA15, PEBP4, PEX10, PEX12, PEX5, PFKFB2, PFN2, PGAM1, PGAP3, PGAP4, PGBD5, PGLYRP2, PGM2, PGM5, PGPEP1, PGS1, PHACTR1, PHC2, PHF19, PHF5A, PHGDH, PHTF2, PHYHIP, PI16, PI4K2A, PI4KB, PICK1, PIGN, PIK3IP1, PIK3R2, PILRA, PIMREG, PIP5K1A, PIR, PIWIL4, PKLR, PKP3, PLA2G12A, PLA2G2F, PLA2G4D, PLA2G5, PLA2G6, PLB1, PLCB3, PLD4, PLEKHA6, PLEKHM1, PLEKHO2, PLOD2, PLXDC2, PMPCA, PMVK, PNKD, PNMA2, PNMA8A, PNPLA1, POC1B, PODN, POFUT1, POGLUT1, POGZ, POLDIP3, POLR3A, POLR3F, PON3, POU2AF1, PPARGC1A, PPIL2, PPIL4, PPM1G, PPP1CB, PPP1R35, PPP2CA, PPP2R5C, PPP2R5D, PRAF2, PRAM1, PRDX2, PREB, PRIM2, PRKAA1, PRKAB1, PRKACB, PRKAG3, PRKAR2B, PRKCSH, PRKCZ, PRND, PRNP, PRPF19, PRPF3, PRPF38A, PRR5, PRRT1, PRSS16, PRSS8, PRUNE2, PSEN1, PSMB2, PSME4, PSPH, PSTPIP2, PTBP1, PTCH2, PTER, PTGES2, PTGS2, PTK2, PTPN18, PTPRB, PTPRG, PTPRS, PTS, PTTG1IP, PUDP, PUM1, PUS1, PUS7, PYCR1, PYGO2, PYROXD2, QSOX2, RAB11FIP5, RAB18, RAB1A, RAB25, RAB26, RAB2A, RAB2B, RAB30, RAB39B, RAB40C, RAB4A, RAB5A, RAB6A, RAB6B, RAB7A, RAB8A, RABGAP1, RABGAP1L, RAD18, RAD23A, RAD23B, RAD51AP1, RAD52, RALB, RALGAPB, RANBP10, RAP1GAP, RAP2A, RAP2C, RAPGEF3, RAPGEF4, RARG, RASA1, RASGRP1, RASGRP4, RASSF2, RASSF5, RAVER1, RBFA, RBL1, RBM18, RBM19, RBM23, RBM27, RBM33, RBP2, RBX1, RCAN1, RCC2, RCN1, RCSD1, RDH13, RDX, REEP1, REEP2, RELT, RETREG2, RETSAT, RFT1, RFX7, RGR, RGS13, RGS16, RGS4, RGS8, RHBDD1, RHBDL2, RHCG, RHOF, RHOH, RILPL2, RIN2, RING1, RIPK4, RMI2, RMND1, RNASEK, RNASEL, RND1, RND2, RNF10, RNF128, RNF145, RNF185, RNF20, RNF220, RNF34, RNF4, RNF5, RNPS1, ROGDI, RP2, RPAP2, RPE65, RPGRIP1L, RPRD1B, RPRML, RPS26, RPS6KA6, RPSA, RRAS2, RTTN, RUFY4, S100B, S1PR2, S1PR5, SAMSN1, SAP18, SARM1, SART3, SASH3, SBNO2, SBSPON, SCAMP1, SCAMP2, SCARA5, SCARB1, SCARB2, SCD5, SCN1B, SCN2A, SCN8A, SCNN1G, SCO1, SCOC, SCRN1, SCUBE1, SDAD1, SEC16B, SEC63, SELENBP1, SELENON, SEMA4D, SEMA4G, SEMA6A, SENP2, SENP7, SEPTIN3, SERPINA10, SERPINA12, SERPINB6, SERPINF2, SERTAD3, SERTAD4, SETD9, SETMAR, SFRP1, SFRP4, SFT2D2, SFTPA1, SFXN3, SGPL1, SGTA, SH2D1A, SH2D3C, SH2D4A, SH3BGR, SH3BGRL, SH3GL1, SH3RF1, SHMT1, SHOC2, SHPRH, SIAE, SIDT2, SIKE1, SINHCAF, SIRAL2, SIRPA, SIRPD, SIRT1, SIT1, SKA2, SLA, SLA2, SLAMF1, SLC13A3, SLC13A4, SLC16A7, SLC18B1, SLC19A1, SLC1A5, SLC20A2, SLC22A17, SLC25A20, SLC25A22, SLC25A24, SLC25A26, SLC25A27, SLC25A4, SLC25A48, SLC25A51, SLC26A11, SLC27A4, SLC28A3, SLC2A11, SLC2A3, SLC2A8, SLC33A1, SLC34A2, SLC35A4, SLC35A5, SLC37A2, SLC38A12, SLC38A2, SLC38A7, SLC39A13, SLC39A14, SLC45A4, SLC46A1, SLC46A2, SLC4A7, SLC52A1, SLC5A12, SLC6A1, SLC6A15, SLC71A1, SLC71A2, SLC7A6OS, SLC7A8, SLC8B1, SLC9A6, SLC9A9, SLCO1B3, SLMAP, SLTM, SMAD5, SMARCE1, SMO, SMYD1, SMYD5, SNAI2, SNAP23, SNAP25, SNAPC1, SNAPC4, SND1, SNF8, SNRNP200, SNRNP40, SNRPG, SNUPN, SNX11, SNX25, SOCS2, SOCS4, SON, SORBS2, SORL1, SOX10, SOX6, SP140L, SP2, SP7, SPATA2, SPATA6L, SPECC1L, SPEF1, SPIN1, SPINT1, SPMIP8, SPN, SPOCK1, SPOCK2, SPON1, SPP1, SPRY1, SPSB4, SPTBN5, SPTLC1, SREBF1, SRI, SRP68, SRPRB, SRXN1, SSB, SSBP2, SSR1, ST13, ST3GAL6, ST6GAL2, ST7, ST8SIA6, STAC, STARD3, STAT1, STAT2, STAT3, STC1, STK38L, STK39, STMN2, STMN3, STMP1, STPG1, STRAP, STS, STX18, STX7, SUMF2, SUPT7L, SUSD3, SVIL, SYAP1, SYF2, SYK, SYNC, SYNDIG1L, SYP, SYT13, TAB2, TACR2, TACR3, TADA1, TAF13, TAF8, TAFA5, TAGAP, TBC1D1, TBC1D14, TBC1D20, TBC1D4, TBCA, TCF7, TCTA, TDP2, TEAD2, TEC, TENT5B, TFAP2A, TFAP2C, TFB1M, TFCP2, TFDP2, TGFBR2, TGFBRAP1, THAP11, THAP2, THBS1, THSD4, THTPA, TIMCC, TIMM22, TIPE1, TJP2, TKTL1, TLE3, TM6SF2, TM9SF3, TMCC2, TMCO5A, TMEM125, TMEM130, TMEM144, TMEM161A, TMEM170A, TMEM178A, TMEM184A, TMEM184B, TMEM185B, TMEM215, TMEM222, TMEM229B, TMEM231, TMEM260, TMEM278, TMEM37, TMEM38A, TMEM41B, TMEM43, TMEM45B, TMEM50B, TMEM54, TMEM86B, TMOD1, TMOD2, TMPRSS2, TMSB4X, TMX3, TNF, TNFRSF19, TNFSF18, TNKS2, TNS4, TOB2, TOMM20, TOR1AIP2, TPD52L2, TPI1, TPM2, TPM4, TPT1, TRAPPC2L, TRAPPC6A, TRARG1, TRAT1, TRIM11, TRIM32, TRMT10A, TRMT5, TROAP, TRPS1, TSLIG3A, TSPAN1, TSPAN14, TSPAN7, TSPYL1, TSPYL4, TTC1, TTC9C, TTLL3, TUBAL3, TUBGCP2, TULP3, TWSG1, TXNIP, TXNRD1, TYK2, UAP1L1, UBA6, UBE2F, UBE2G1, UBE2O, UBE2V1, UBE2Z, UBL3, UBL4B, UBOX5, UBR3, UBR5, UBR7, UCN3, UGT3A1, UGT8, ULK2, UNC5C, UPK3B, UPP2, UQCC2, USO1, USP21, USP22, USP30, UTP11, VCAM1, VCPKMT, VIPAS39, VLDLR, VMA12, VMP1, VPS13C, VPS18, VPS26B, VPS26C, VPS36, VSIG1, VSNL1, VSTM2A, VWA1, VWC2, WARS1, WASF2, WBP2NL, WDFY1, WDR20, WDR75, WIPF3, WLS, WWP1, XRCC6, YAF2, YARS2, YES1, YIPF6, YIPF7, YPEL1, YTHDF1, YWHAB, ZBTB21, ZBTB25, ZBTB43, ZBTB9, ZC3H10, ZC3H18, ZC3HAV1, ZCCHC12, ZDHHC17, ZDHHC21, ZDHHC3, ZFAND1, ZFAND2B, ZFAND3, ZFAND4, ZFAND5, ZFP36, ZFP36L1, ZFP69, ZFX, ZFYVE16, ZIC2, ZMAT4, ZNF148, ZNF174, ZNF177, ZNF181, ZNF189, ZNF19, ZNF226, ZNF263, ZNF277, ZNF286A, ZNF3, ZNF34, ZNF346, ZNF385A, ZNF513, ZNF532, ZNF566, ZNF706, ZNF740, ZNHIT3, ZSCAN2, ZSWIM1, ZSWIM7, ZYG11B

Column: pone.0249406.s001.xlsx-2450a-Unnamed_2
Genes (2227): AACS, AARD, ABAT, ABCA3, ABCB8, ABCC5, ABCF2, ABHD2, ABHD6, ABITRAM, ABLIM2, ABLIM3, ABR, ABTB3, ACADS, ACBD3, ACE, ACER3, ACOT11, ACSBG1, ACSS2, ACTA1, ACTN1, ACTR1A, ACTR3B, ACVR2A, ADAM8, ADAMTS1, ADAMTSL2, ADAMTSL4, ADCY7, ADCYAP1, ADCYAP1R1, ADD2, ADGRB3, ADGRD1, ADGRF5, ADGRL1, ADI1, ADIPOQ, ADIPOR2, ADORA1, ADRM1, AEBP1, AFAP1L2, AFMID, AGER, AGPAT1, AHCTF1, AHCYL2, AHSA1, AK2, AKAP10, AKT1S1, ALDH16A1, ALDH4A1, ALDH5A1, ALDOB, ALDOC, ALG11, ALG12, ALKBH1, ALKBH2, ALPL, AMIGO1, AMOTL1, AMPD2, AMT, ANAPC16, ANK3, ANKFY1, ANKIB1, ANKLE2, ANKRD13A, ANKRD17, ANKRD27, ANKRD39, ANKRD40, ANKRD49, ANKRD54, ANKRD65, ANO10, ANXA7, AOAH, AP1B1, AP1G1, AP1M1, AP1S1, AP3M1, AP3S2, AP4M1, APBA2, APH1A, APLNR, APOBR, APOD, AQP2, AQP3, AREL1, ARFGAP2, ARFIP2, ARHGAP1, ARHGDIA, ARHGEF16, ARHGEF2, ARHGEF3, ARHGEF4, ARHGEF5, ARID5A, ARL2, ARL3, ARMC6, ARPC1A, ARRDC3, ARSB, ARVCF, ASAP1, ASB16, ASB2, ASB6, ASB8, ASCL2, ASF1B, ASGR2, ASIC3, ATAD1, ATG13, ATG4B, ATG7, ATOH8, ATOSB, ATP11A, ATP1A2, ATP1B2, ATP1B3, ATP1B4, ATP2A3, ATP2B3, ATP5MF, ATP6V0A1, ATP6V0A4, ATP6V0C, ATP6V0D1, ATP6V0E1, ATP6V1A, ATP9A, ATPAF2, ATRAID, ATXN7L3, ATXN7L3B, AURKB, AVPI1, AVPR2, AZIN1, B3GALT2, B3GAT3, B4GALNT4, B4GALT1, B4GALT2, B4GALT4, BAALC, BACC1, BAD, BAG2, BAIAP2, BATF2, BBS4, BCAM, BCAT2, BCL2L1, BCL2L11, BCL2L13, BCL2L14, BCL2L2, BCO2, BDH2, BIN3, BIRC3, BIRC5, BLCAP, BLK, BLOC1S6, BLVRA, BOK, BORCS7, BORCS8, BPNT2, BRAF, BRD3, BRF1, BRPF1, BSG, BTBD19, BTD, BUB1, BUD31, C1GALT1, C1QA, C1QTNF6, C1R, C2, C5AR2, C8A, C8G, CA14, CA3, CA5B, CACNB3, CACNG1, CACNG4, CACNG6, CALB2, CALCOCO2, CALHM2, CALHM4, CALR, CAMK2D, CAMK2N2, CAMKV, CAMSAP1, CAND1, CAPG, CAPN2, CAPN3, CAPN5, CAPNS1, CAPZB, CARD10, CARD11, CARF, CASC3, CASKIN2, CASP3, CASP8, CASP9, CASQ1, CASR, CASTOR1, CASZ1, CAVIN1, CBLN1, CBLN3, CBLN4, CBR4, CBX6, CCAR2, CCDC106, CCDC116, CCDC12, CCDC120, CCDC126, CCDC127, CCDC167, CCDC3, CCDC32, CCDC43, CCDC69, CCDC71, CCDC8, CCDC85B, CCDC85C, CCDC86, CCDC88C, CCDC9B, CCKBR, CCL21, CCL22, CCL24, CCL25, CCNT2, CCNY, CCT2, CD151, CD164, CD177, CD300LG, CD320, CD33, CD3D, CD3E, CD44, CD5, CD58, CD7, CD72, CD79A, CD82, CD86, CD8A, CD99, CDAN1, CDC27, CDC42BPB, CDC42BPG, CDC42SE1, CDC42SE2, CDH15, CDH2, CDH3, CDK16, CDKN1A, CDKN2B, CDNF, CDS2, CDV3, CDX1, CEACAM1, CENPI, CENPM, CEP104, CEP20, CEP70, CERS2, CERS3, CERS5, CES4A, CFAP97, CFAP97D1, CFL1, CFP, CFTR, CGN, CHAC1, CHCHD3, CHCHD6, CHD2, CHEK1, CHERP, CHGA, CHI3L1, CHKA, CHMP1A, CHMP3, CHMP4B, CHMP6, CHRM4, CHRNA4, CHST10, CHST13, CHST2, CHTF8, CHURC1, CIDEA, CIDEB, CIITA, CILK1, CIMAP3, CIRBP, CITED4, CLCN7, CLDN2, CLDN5, CLEC3B, CLEC7A, CLIC2, CLIC3, CLIP1, CLN3, CLN6, CLRN3, CLSTN3, CLU, CMC1, CMPK2, CMTM4, CNGA3, CNIH1, CNKSR1, CNNM3, CNOT2, CNOT3, CNOT8, CNR2, CNTNAP5, COA3, COBL, COL11A1, COL2A1, COL5A3, COL6A1, COL6A3, COL9A1, COLGALT1, COLQ, COMMD10, COMMD7, COPS7A, COQ10A, COQ4, CORO2A, CORO7, COX10, COX19, COX8A, COXFA4L2, CPEB3, CPLANE2, CPLX2, CPLX3, CPM, CPNE6, CPPED1, CPT1B, CRCT1, CREB3L2, CREB3L3, CREBL2, CRHR2, CRK, CRP, CS, CSAD, CSDC2, CSGALNACT1, CSMD3, CSNK1D, CSNK1G2, CSNK2A2, CSPG4, CSRNP3, CSRP1, CST7, CSTF1, CSTF2, CTDSP1, CTDSPL, CTNND1, CTNS, CTSB, CTSC, CTSL, CUEDC1, CUX2, CXADR, CXCL12, CXCL8, CXCR4, CXXC1, CYB561, CYP11A1, CYP19A1, CYP1B1, CYP27B1, CYP2C18, CYP4F2, CYP4F3, CYP8B1, D2HGDH, DAGLB, DAP, DAPK3, DAXX, DBH, DBNDD1, DBNL, DCAF11, DCAF12, DCLK1, DCP1A, DCPS, DCT, DCTN2, DCUN1D2, DDAH1, DDAH2, DDB1, DDHD2, DDIT3, DDIT4, DDN, DDR1, DDX11, DDX19A, DDX19B, DDX21, DDX6, DECR2, DEDD2, DEFB4A, DEGS1, DEGS2, DEK, DENND2A, DENND3, DENND5A, DES, DFFA, DFFB, DGKD, DGKE, DHFR, DHX35, DHX58, DHX8, DIABLO, DIP2B, DIRAS2, DLG3, DLG5, DLGAP3, DLL4, DMBT1, DMRTA2, DMTN, DNAAF10, DNAI1, DNAJB1, DNAJB13, DNAJB2, DNAJC14, DNAJC16, DNAJC22, DNAJC27, DNAJC5G, DNASE1, DNMBP, DOCK1, DOCK2, DOCK9, DOK4, DPF2, DPH3, DPH5, DPM2, DPYSL5, DRG2, DSG1, DSG2, DTNA, DTX1, DTX3, DUSP10, DUSP18, DUSP3, DUSP9, DYNC1I1, E2F4, EAF1, EBAG9, ECE2, EDEM1, EEF1AKMT3, EEIG1, EEPD1, EFCAB3, EFHD1, EFNA3, EFNB1, EFTUD2, EGFR, EGR1, EGR4, EHBP1, EHBP1L1, EHMT1, EIF1AD, EIF1B, EIF2AK1, EIF3B, EIF4EBP2, EIF4H, EIF5, EIF5A, EIPR1, ELAPOR2, ELMO1, ELOA, ELOF1, ELOVL5, ELP3, EMC10, EMD, EMID1, EML5, ENDOD1, ENDOU, ENO1, ENO2, ENSA, ENTR1, EPAS1, EPB41, EPHA2, EPHB1, EPHX2, EPN3, EPO, ERBB3, ERGIC1, ERICH4, ERLEC1, ERLIN1, ERLIN2, ERRFI1, ESRP1, ESS2, ETV1, ETV5, EVI5L, EXOC6, EXT2, EXTL1, EZH1, F11R, F3, F8, FA2H, FAABTP, FAAH, FADD, FADS2, FAHD1, FAIM2, FAM117A, FAM117B, FAM124B, FAM13A, FAM162B, FAM167A, FAM168B, FAM234A, FAM32A, FAM53C, FANCE, FAR1, FBLN5, FBXL14, FBXL16, FBXL20, FBXL22, FBXL3, FBXO10, FBXO25, FBXO36, FBXO6, FBXO9, FCHO2, FCHSD1, FDFT1, FDXR, FEM1A, FGB, FGD2, FGF1, FGF2, FGFR1, FGFR4, FHL1, FHL2, FHL3, FILIP1, FITM2, FIZ1, FKBP8, FKBPL, FKRP, FLCN, FLII, FLNA, FLNB, FLOT1, FLYWCH2, FMOD, FNBP1L, FNDC5, FNDC8, FNTB, FOLH1, FOSB, FOXA3, FOXJ1, FOXO4, FOXP1, FOXP2, FPGT, FRMD4A, FRMD8, FSCN1, FSHB, FTO, FUT5, FUZ, FXR2, FXYD6, GAB1, GAB3, GABARAPL1, GABBR1, GABRA5, GABRD, GAD1, GAK, GAL3ST3, GALE, GALNT1, GALNT16, GALNT17, GALNT2, GALNT6, GAN, GAS2, GAS7, GATA2, GATA4, GATA5, GATAD2A, GATB, GATD1, GBA2, GCDH, GCLM, GCN1, GDAP2, GDF10, GDI1, GEM, GFAP, GFI1, GFPT2, GFRA3, GGA3, GGT5, GGT7, GHRHR, GIGYF2, GIMAP1, GINS1, GINS3, GINS4, GJA1, GJA5, GJC2, GJC3, GK5, GLB1L2, GLB1L3, GLG1, GLRX, GLRX5, GLT8D1, GLYR1, GMFB, GML, GNAI1, GNAI2, GNAL, GNAT1, GNG4, GNG7, GNGT2, GNMT, GNPTAB, GNPTG, GOLGA7B, GOLT1A, GOSR1, GOSR2, GPA33, GPAM, GPBP1L1, GPC1, GPD1, GPM6B, GPN2, GPNMB, GPR17, GPR37L1, GPR62, GPRC5A, GPRC5C, GPS1, GPT2, GPX3, GPX7, GPX8, GRB10, GRHL1, GRINA, GRPEL2, GSTM4, GSTP1, GTF3A, GTF3C1, GTF3C2, GTPBP1, GTPBP2, GUCY2F, GYS2, GZF1, H1-4, H2AX, H3-3A, H3-5, HABP2, HACD3, HAO1, HAPLN2, HAUS2, HAUS5, HAX1, HDAC10, HDAC7, HDGFL1, HES1, HES5, HIBADH, HIF3A, HIP1R, HIPK4, HIRA, HKDC1, HLCS, HMG20A, HMGA1, HMGCL, HMGXB3, HMGXB4, HMOX2, HNRNPAB, HNRNPC, HOMER2, HOXA9, HOXB4, HOXD10, HPCA, HPCAL1, HPCAL4, HPS1, HR, HS6ST1, HSD11B2, HSD17B12, HSD17B7, HSD3B7, HSDL1, HSF1, HSPA12B, HSPB1, HSPB6, HTR2A, HTR4, HTR5A, HYAL2, ICE1, ID1, ID2, ID3, IER2, IFITM10, IFITM5, IFNAR1, IFT54, IGF2, IGF2BP3, IGFBP4, IGFBPL1, IKBKB, IKBKE, IL17RB, IL18BP, IL1RN, IL21R, IL22RA1, IL2RA, IL33, IL34, IL4R, IL6R, IMMP1L, IMPDH1, INA, ING4, INSIG1, INTS3, INVS, IPO8, IPO9, IQCE, IQCF3, IQGAP1, IRAG1, IRAK1BP1, IRF1, IRX6, ISLR, ISY1, ITGA3, ITGA6, ITGA8, ITGAD, ITGB2, ITIH1, ITIH5, ITM2C, ITPKA, ITPKC, ITPRID2, IVD, IVL, JAK1, JAM3, JARID2, JOSD1, JPH1, JPH4, JUNB, JUP, KANK4, KANSL2, KAT7, KCNA5, KCNC1, KCNE4, KCNH3, KCNJ10, KCNJ11, KCNJ12, KCNJ15, KCNJ2, KCNK7, KCNMB1, KCNN4, KCTD1, KCTD13, KCTD5, KCTD9, KDM1B, KDM5C, KDR, KHNYN, KIAA0753, KIAA0930, KIAA1143, KIF15, KIF17, KIF18A, KIF18B, KIF24, KIF3B, KIF3C, KIT, KLC2, KLC3, KLF15, KLF6, KLF8, KLHDC8B, KLHL18, KLHL21, KLHL25, KLHL27, KLHL29, KLHL33, KMT5A, KMT5B, KNG1, KREMEN2, KRT17, KRT19, KRT32, KRT74, KRT78, KRT79, KRT85, KRT86, KRTAP1-1, KRTAP10-8, KRTAP11-1, KXD1, L1CAM, LAD1, LAMP3, LANCL1, LARS1, LASP1, LAT, LAT2, LBH, LCORL, LDAF1, LDB3, LDLR, LEMD2, LENG8, LEP, LFNG, LGALS3, LGI4, LHFPL2, LHFPL4, LHPP, LHX3, LIF, LIG4, LIN52, LIPE, LITAF, LMAN2L, LMBR1, LMNTD2, LMO7, LNP1, LONP1, LOXL2, LPXN, LRATD1, LRIG2, LRP10, LRP2BP, LRP4, LRP8, LRRC10, LRRC10B, LRRC2, LRRC20, LRRC3, LRRC47, LRRTM3, LSM12, LSS, LTA, LTB4R, LTBP3, LY6E, LY6G5B, LY6G6C, LYG2, LYPD1, LYZL6, LZTS3, MADD, MAGOHB, MAK, MALL, MAMSTR, MAN1B1, MAN2A1, MAN2A2, MAOA, MAOB, MAP1LC3A, MAP2K4, MAP3K12, MAP3K14, MAP3K4, MAPK12, MAPK3, MAPK7, MAPK8, MAPK8IP2, MAPK8IP3, MAPKAP1, MAPKAPK3, MAPRE3, MARCHF2, MARCHF3, MARCHF8, MARVELD1, MAT1A, MB, MBD6, MBLAC1, MBOAT7, MBP, MBTPS1, MCAT, MCFD2, MCPH1, MCRIP1, MCRIP2, MDFI, MDGA1, MED15, MED20, MED22, MED26, MEF2A, MEF2B, MEGF10, MEN1, MESD, METAP2, MFAP2, MFAP4, MFGE8, MFNG, MFRP, MFSD1, MGAT1, MGAT4B, MGRN1, MGST2, MIA3, MICAL3, MICALL1, MICU2, MID1, MIEF1, MIER1, MIER2, MIGA2, MINDY4, MINK1, MKLN1, MKS1, MLH1, MLLT11, MLPH, MMP15, MMP16, MMP25, MOB3A, MOB3C, MOCS1, MOCS2, MOCS3, MON1B, MOSPD1, MPDU1, MPHOSPH6, MPND, MPP1, MPP7, MPST, MPZ, MRAS, MRE11, MREG, MRPL13, MRPL14, MRPL37, MRPL4, MRPL40, MRPL49, MRPL51, MRPL54, MRPS10, MRPS14, MRPS18A, MRPS21, MRPS34, MRPS9, MRS2, MRTFB, MSANTD4, MT1A, MTA1, MTCH1, MTCH2, MTERF4, MTMR11, MTMR3, MTMR4, MTMR7, MTNAP1, MTSS1, MUS81, MVD, MXRA8, MYADM, MYADML2, MYBPC3, MYD88, MYMK, MYO18A, MYO1C, MYOD1, MYOG, MYOZ3, NAA38, NAA50, NACC1, NAGA, NAGLU, NAIF1, NAP1L4, NAPA, NAPB, NBEAL1, NCAM2, NCAPH, NCDN, NCEH1, NCF2, NCF4, NCK2, NCOA4, NDE1, NDEL1, NDFIP2, NDRG1, NDRG4, NDST1, NECAB2, NECAP1, NECTIN4, NEDD1, NEIL1, NEK3, NEURL1, NEURL2, NFATC1, NFE2L1, NFIA, NFKBIL1, NGF, NGFR, NGRN, NHERF1, NHLRC2, NID1, NINJ1, NINJ2, NIPAL2, NIPSNAP2, NKAIN1, NKAPL, NKD1, NKIRAS1, NKX2-1, NLE1, NLGN3, NLRP3, NME3, NNAT, NOB1, NOL12, NOL6, NOP10, NOXA1, NPLOC4, NPM3, NPR1, NPY2R, NQO1, NR1H2, NR2C2AP, NR2E1, NR2F2, NR4A2, NR5A1, NRAS, NRBF2, NRGN, NRIP3, NRM, NRSN2, NRXN2, NSMCE3, NSUN6, NTNG2, NUBP2, NUCB1, NUCKS1, NUDCD3, NUDT4, NUDT7, NUDT8, NUP54, NWD1, NXT2, OASL, OAZ1, OAZ2, OBSL1, OGDH, OGFOD1, OLFML3, OPA3, OPALIN, ORC5, ORMDL3, OSBP, OSBP2, OSBPL2, OSBPL7, OSR1, OSR2, OSTC, OTOP3, OTUB2, OTUD5, OVGP1, OVOL1, OXTR, P2RX3, P2RY13, P3H3, P3H4, P4HA2, PAAF1, PACRGL, PACSIN1, PAK6, PALM2AKAP2, PAMR1, PANX2, PAOX, PAQR3, PAQR4, PARG, PARP11, PATL1, PATZ1, PAX5, PAXBP1, PC, PCCB, PCDH12, PCED1B, PCGF2, PCNX3, PCSK7, PCYOX1L, PDCD1, PDCD6, PDE11A, PDE1B, PDE2A, PDE3B, PDE4DIP, PDE6D, PDE6G, PDE8B, PDGFB, PDGFRL, PDK3, PDLIM4, PDLIM5, PDLIM7, PDPR, PDRG1, PDXDC1, PDXP, PDYN, PDZD11, PDZK1, PEA15, PEF1, PEG10, PEMT, PENK, PEX12, PEX19, PFKFB2, PFKFB3, PFKFB4, PFKP, PFN2, PFN3, PGAM5, PGAP3, PGAP4, PGBD5, PGF, PGM5, PGPEP1, PHACTR1, PHACTR4, PHC2, PHETA2, PHF1, PHF11, PHF19, PHF2, PHF8, PHKB, PHKG1, PHLDA2, PHLDB3, PHYH, PHYHIP, PHYKPL, PI15, PI4K2A, PI4K2B, PIAS3, PID1, PIGQ, PIGR, PIGT, PIK3AP1, PIK3CD, PIK3IP1, PIK3R2, PIM3, PIMREG, PINK1, PIP4K2A, PITPNA, PITPNB, PKD2, PKDCC, PKIA, PKLR, PLA2G2F, PLA2G4D, PLAC8, PLAU, PLBD2, PLCB3, PLCL2, PLD3, PLD5, PLEKHA1, PLEKHB2, PLEKHG5, PLEKHJ1, PLEKHO2, PLET1, PLIN1, PLIN3, PLLP, PLP1, PLXNB2, PMM2, PMPCA, PNMA2, PNMA8A, PNPLA1, PNPO, POFUT1, POFUT2, POFUT3, POGZ, POLD3, POLD4, POLDIP3, POLR1A, POLR1D, POLR1G, POLR2B, POLR3A, POLR3E, POLR3H, POLR3K, POMT1, PON1, POU6F2, PPFIA4, PPIB, PPIE, PPIL2, PPIP5K2, PPM1M, PPP1R13L, PPP1R16A, PPP1R16B, PPP1R35, PPP1R37, PPP1R3C, PPP1R8, PPP2R1A, PPP2R2C, PPP2R5D, PPP6C, PPP6R3, PRAF2, PRDM1, PRDX2, PRELP, PRG3, PRKAA1, PRKAB1, PRKCG, PRKCZ, PRKDC, PRKN, PRMT2, PROCA1, PRPF18, PRPF38A, PRPH, PRR15, PRR3, PRR5, PRR5L, PRRG2, PRRT1, PRSS8, PSAPL1, PSD, PSEN1, PSMB8, PSMD1, PSMD4, PTAFR, PTBP1, PTDSS1, PTGIS, PTK7, PTP4A3, PTPA, PTPN5, PTPN7, PTPRM, PTPRN, PTPRS, PTPRU, PTTG1IP, PUM1, PUSL1, PXDC1, PXMP4, PYCR1, PYCR3, PYY, QDPR, QKI, QRICH1, R3HDM4, RAB15, RAB17, RAB27B, RAB29, RAB32, RAB35, RAB37, RAB39B, RAB3D, RAB3GAP1, RAB3GAP2, RAB3IP, RAB5C, RAB6A, RAB6B, RAB7A, RAB7B, RAB8B, RAB9A, RABEP2, RABGEF1, RABGGTA, RABL2B, RAC2, RAD17, RAD51, RAD52, RADIL, RAF1, RAI14, RALB, RAMP3, RANBP1, RANBP10, RANBP2, RANBP9, RANGAP1, RAP2A, RAP2B, RAP2C, RAPGEF2, RAPGEF4, RARA, RARG, RARRES2, RASD2, RASEF, RASGEF1B, RASSF5, RAVER1, RBFOX3, RBL1, RBM14, RBM19, RBM33, RBM5, RBMS2, RCAN1, RCC1L, RCL1, RCN3, RCSD1, RDH12, REEP2, REEP5, REEP6, REG3G, RELL2, RELT, RETSAT, REXO1, RFC1, RFC5, RFWD3, RFX2, RFX4, RGS16, RGS2, RGS3, RHCG, RHOB, RHOBTB2, RHOD, RHOF, RHOG, RHOJ, RIBC1, RIC3, RIIAD1, RIMS2, RIN1, RING1, RIPK4, RLBP1, RMND1, RNASE1, RNASET2, RND2, RNF111, RNF126, RNF144B, RNF145, RNF157, RNF166, RNF185, RNF4, RNF5, ROR2, RPA1, RPH3A, RPH3AL, RPL15, RPP40, RPS6KA2, RPS6KL1, RPUSD1, RRAD, RRM2, RRP1, RRP36, RSL1D1, RTF1, RTKN, RTL8C, RUBCNL, RUFY4, RUNDC3B, RUNX1T1, RUVBL1, S100A16, S1PR2, S1PR3, SAA1, SACM1L, SAE1, SAP130, SAPCD1, SARM1, SAT2, SAXO4, SAYSD1, SBSPON, SCAMP2, SCAMP4, SCAMP5, SCARA5, SCARB1, SCARB2, SCD5, SCFD2, SCGN, SCN1B, SCN2A, SCN5A, SCP2, SCRN1, SCTR, SDCBP, SDF4, SDS, SEC14L1, SEC16A, SEC24C, SEC61A2, SECTM1, SELENBP1, SELENON, SELENOO, SEMA4A, SEMA4D, SEMA4F, SENP5, SEPTIN6, SERINC2, SERPINA1, SERPINB5, SERPINB9, SERPINF2, SERPINH1, SERTAD4, SETMAR, SEZ6, SFN, SFRP1, SFRP5, SFT2D1, SGCA, SGCE, SGCG, SGPL1, SH2B1, SH2D4B, SH3BP2, SH3BP4, SH3GL1, SH3GLB2, SHARPIN, SHE, SHISA4, SHISA5, SHPK, SIDT2, SIGMAR1, SIK2, SIPA1, SIRPA, SIRT2, SIRT4, SIX6, SKA2, SLA, SLA2, SLAMF1, SLAMF7, SLC11A2, SLC12A5, SLC12A7, SLC13A4, SLC16A2, SLC16A3, SLC16A5, SLC19A3, SLC1A1, SLC1A3, SLC1A4, SLC20A2, SLC25A13, SLC25A19, SLC25A22, SLC25A25, SLC25A29, SLC25A34, SLC25A35, SLC25A48, SLC25A51, SLC26A11, SLC27A1, SLC29A1, SLC30A2, SLC33A1, SLC35A4, SLC35E1, SLC35E2B, SLC37A2, SLC37A3, SLC38A10, SLC38A12, SLC39A1, SLC39A14, SLC39A7, SLC43A2, SLC44A2, SLC46A1, SLC47A2, SLC4A1, SLC4A3, SLC4A9, SLC66A3, SLC6A7, SLC6A9, SLC75A1, SLC7A3, SLC7A6, SLC9A1, SLC9A6, SLC9A9, SLCO2B1, SMAD1, SMAP2, SMG1, SMG7, SMIM1, SMOX, SMS, SMTN, SMTNL2, SMYD1, SMYD5, SNAI1, SNAI2, SNAP29, SNCB, SNN, SNRNP25, SNTA1, SNX11, SNX16, SNX2, SNX24, SOAT2, SOCS2, SOSTDC1, SOX10, SOX13, SP140L, SP2, SPAG11B, SPARCL1, SPATA2, SPATA6L, SPATS2, SPATS2L, SPDEF, SPECC1L, SPG11, SPI1, SPIN1, SPMIP8, SPN, SPOCK2, SPON1, SPOP, SPP1, SPRED1, SPRY4, SPSB4, SRA1, SRD5A1, SREBF1, SRP14, SRRD, SRSF2, SSR1, ST13, ST3GAL5, ST6GAL2, ST7, ST7L, STAB2, STAC, STAMBP, STARD10, STARD3, STARD3NL, STARD7, STARD9, STIM1, STIMATE, STING1, STK11IP, STK25, STK38, STK40, STN1, STON1, STRA6, STRADA, STRAP, STRN3, STX18, STX1A, STX3, STX6, STXBP1, SUB1, SUCLG1, SUGP1, SULT1C4, SULT4A1, SUMF2, SUOX, SUPT4H1, SUPT6H, SURF2, SURF6, SUSD1, SUSD2, SUV39H1, SVOP, SWAP70, SYNC, SYNDIG1, SYT11, SYT13, SYT5, TACC2, TADA3, TAF4, TAF8, TAGLN, TAGLN3, TARBP2, TARDBP, TBC1D10C, TBC1D13, TBC1D14, TBC1D17, TBCD, TBL2, TBP, TBX19, TBXA2R, TCF19, TCFL5, TCL1B, TCN2, TCP11, TCTN1, TDRD9, TEAD3, TECTB, TEKT3, TEKTL1, TENT4A, TENT5D, TESC, TESPA1, TEX261, TEX29, TEX38, TFAP2C, TFB1M, TFCP2, TFDP2, TFE3, TGDS, TGFB1I1, TGFB3, TGFBRAP1, TGM2, TGM3, TH, THAP3, THAP5, THBD, THBS1, THG1L, THNSL2, THOC5, THRA, THSD7A, TIMCC, TIMM22, TIMM44, TINAGL1, TIPE2, TKTL1, TLE2, TLE3, TLR3, TLR4, TM2D2, TM9SF3, TM9SF4, TMCC1, TMED3, TMEM106A, TMEM115, TMEM119, TMEM130, TMEM138, TMEM140, TMEM145, TMEM150A, TMEM160, TMEM161A, TMEM163, TMEM176A, TMEM184A, TMEM186, TMEM213, TMEM214, TMEM215, TMEM216, TMEM222, TMEM225, TMEM229B, TMEM234, TMEM25, TMEM250, TMEM41B, TMEM63B, TMEM79, TMEM97, TMOD2, TMPRSS2, TMX4, TNFAIP1, TNFRSF1A, TNFRSF4, TNFSF13, TNFSF18, TNFSF8, TNFSF9, TNK2, TNNI1, TNRC6B, TNRC6C, TNS1, TNS4, TOB2, TOE1, TOLLIP, TOMM22, TOMM34, TOMM5, TOP3A, TOR3A, TOX, TOX2, TP53, TP63, TPI1, TPK1, TPM1, TPM3, TPPP3, TPRN, TPSAB1, TRADD, TRAF1, TRAF4, TRAF5, TRAF7, TRAPPC12, TRAPPC9, TRARG1, TRAT1, TRIAP1, TRIB1, TRIM29, TRIM31, TRIM32, TRIM44, TRIM47, TRIM54, TRMT10A, TRMT112, TRMT13, TRPA1, TSKU, TSLIG3A, TSPAN14, TSPAN15, TSPAN17, TSPAN5, TSPAN9, TSPO, TSPOAP1, TSPYL2, TSPYL4, TSR2, TSSC4, TTC4, TTC7B, TTC9, TTLL1, TTLL3, TUBA1A, TUBAL3, TUBB4A, TUBG1, TUBGCP3, TUBGCP4, TULP3, TULP4, TXN2, TXNDC12, TXNRD1, TYK2, TYR, TYRO3, UBA1, UBA5, UBAC2, UBAP2L, UBE2D2, UBE2G2, UBE2L3, UBE2O, UBE2S, UBE2V1, UBE2Z, UBE3A, UBE3C, UBLCP1, UBR4, UBR7, UCK1, UCN, UCN3, ULK3, UNC119, UNC13B, UNC45A, UNC5A, UNC5B, UNG, UQCC1, UQCC2, UQCC4, UQCRC2, UROS, USP12, USP22, USP27X, USP30, USP33, USP40, USP53, USP8, UTP11, UTP23, VAC14, VAMP2, VAMP3, VAPB, VCL, VHL, VIM, VIPAS39, VIPR2, VMA21, VMA22, VOPP1, VPS26B, VPS26C, VPS36, VPS37A, VPS45, VPS4A, VPS4B, VPS54, VPS9D1, VRK3, VSTM2A, VSTM2L, VWA1, VWA2, VWA3B, VWA8, WARS1, WASF2, WASF3, WBP2NL, WDR1, WDR48, WDR6, WDR75, WDR77, WDR81, WDR83, WDR83OS, WFDC2, WHAMM, WIPF3, WNK4, WSB1, WTAP, WTIP, WWP1, WWP2, XPNPEP2, XPO7, XRCC3, YAP1, YARS1, YBX2, YIPF2, YKT6, YPEL1, YRDC, YTHDF1, YTHDF3, YWHAE, ZACN, ZAP70, ZAR1, ZAR1L, ZBTB43, ZBTB44, ZBTB9, ZCCHC3, ZDHHC14, ZDHHC18, ZDHHC6, ZFAND1, ZFAND3, ZFAND4, ZFP36, ZFYVE27, ZGPAT, ZMAT2, ZMAT3, ZMAT4, ZMYM3, ZNF133, ZNF148, ZNF177, ZNF19, ZNF2, ZNF236, ZNF263, ZNF304, ZNF341, ZNF362, ZNF391, ZNF395, ZNF420, ZNF48, ZNF502, ZNF511, ZNF513, ZNF541, ZNF583, ZNF622, ZNF688, ZNF75A, ZNF75D, ZNF784, ZNF821, ZNRF1, ZSWIM7, ZWINT, ZYX, ZZEF1
